Source: Rummagene, which extracts columns of genes from supplementary tables. Genes are given as human symbols even where the study used another organism, and not in the table's order.

Genes (12): TP53, WNT16, TCF7L2, DVL1, WNT5A, CTNNB1, GNAQ, DVL2, DVL3, SFRP2, SFRP1, DKK1
Column: fmolb-09-783735.nxml--Wnt_component_Symbol
Caption: we identified the main Wnt signalling components in BC, among which FZD6 was associated (**Table 2**)  Wnt signalling components in breast cancer identified by ingenuity pathway analysis. This shows the expected expression level and cellular location of each WNT signalling componentCTNNB1DKK1DVL1DVL2DVL3FZD6GNAQSFRP1SFRP2TCF7L2TP53WNT16WNT5A

Paper: PMC8883113
